Gene lists read by software from the paper's tables and supplementary files (Rummagene). Names were converted to human gene symbols, whatever the organism studied; row order is not kept.

Genes (6): C12orf57, C4A, C5, C6, C7, C9
Column: es6c11513_si_003.pdf-0-Chain

Paper: PMC13674058
